Gene lists read by software from the paper's tables and supplementary files (Rummagene). Names were converted to human gene symbols, whatever the organism studied; row order is not kept.

Genes (8): ATP5PF, F10, F2, F3, F5, F7, F8, F9
Column: molecules-27-05599.nxml--Formula; molecules-27-05599.nxml--Formulas
Caption: applied after sunset and before sunrise with ten different light formulations as described in **Table 5**  Supplemental light conditions in cultivation of O. basilicumF1F2F3F4F5F6F7F8F9F10

Paper: PMC9457840
